Paper: PMC8966103
Source: Rummagene, which extracts columns of genes from supplementary tables. Genes are given as human symbols even where the study used another organism, and not in the table's order.

Column: sj-docx-1-bmi-10.1177_11772719221088404.docx-1-Gene
Caption: sj-docx-1-bmi-10.1177_11772719221088404 – Supplemental material for Circulating Tumor Cell-Free DNA Genes as Prognostic Gene Signature for Platinum Resistant Ovarian Cancer Diagnosis  Click here for additional data file
Genes (34): CAV1, UNC5B, UBC, SMARCB1, TGFBR2, KDM5C, SHANK3, ELF3, PIK3R1, TFAP2A, UBB, KIF17, NRG2, HDAC1, PKP1, CASK, DLGAP2, TNPO1, GPR176, COL4A3, SMARCD1, MAP3K7, PIK3CA, ESS2, GNB1, LGR4, KRT9, ZMIZ2, PANX2, P2RX7, PANX1, BCL11A, HIP1R, EGR1
